Paper: PMC8933468
Gene lists read by software from the paper's tables and supplementary files (Rummagene). Names were converted to human gene symbols, whatever the organism studied; row order is not kept.

Column: 41419_2022_4676_MOESM2_ESM.docx-0-Table_S1_The_sequences_of_the_primers_used_in_this_research
Caption: in paired normal liver tissues (Fig. 1D, E). Likewise, human HCC cell lines (HepG2, Hep**3**)  Supplemental Tables
Genes (20): ORC3, PROM1, CDC25A, CDKN1A, MYC, CDT1, CMTM6, DHFR, ORC1, CDC45, CDK1, SOX2, CDC6, PCNA, NANOG, POU5F1, POLA1, BMI1, TK1, GAPDH
